Paper: PMC5495806
Gene lists read by software from the paper's tables and supplementary files (Rummagene). Names were converted to human gene symbols, whatever the organism studied; row order is not kept.

Column: 41598_2017_4798_MOESM5_ESM.xls-novel_pY_sites_table_data_S4_co-Unnamed_3
Caption: The discovered novel phospho-sites included 132 phospho-tyrosine sites corresponding to 126 genes (Supplementary Data **S4**)  Dataset 4
Genes (126): ABTB2, ADGRV1, AHNAK2, AJUBA, AKAP5, APPL2, ARFGAP1, ARHGAP10, ARHGAP18, ARHGAP23, ARHGAP39, ARHGEF12, BAIAP2, BEGAIN, BLTP3B, C2CD5, CARD10, CAST, CCDC12, CCDC125, CCDC138, CDC42BPA, CDKN1A, CDR2, CDR2L, CRYBG3, DAB1, DAB2, DIAPH3, DISP1, DMWD, DST, EIF3B, EPS8L2, ERCC6, FBXO4, FERMT2, FLNA, FLNB, FLRT2, FTSJ1, GAS2L3, GOPC, GPR176, GSTM1, HCFC2, HDDC2, HUNK, IFT56, INPP4B, INTS13, IRAK3, ITGA7, ITSN1, JMY, JPH1, JPH2, KRT80, L1CAM, LRMDA, M6PR, MACF1, MAP2, MARK1, MOB4, MYO5A, MYO9B, NAV1, NAV2, NEMF, NEXN, NFYB, NIPAL3, NOCT, NSRP1, OTUD7B, OXR1, PAIP1, PALM, PALM2AKAP2, PHLDB3, PIP5K1C, PITPNM1, PLK2, PLXNB3, PPIL2, PPIL4, PSMD11, PSMD3, PTK2, PTPN12, PTPN13, PTPRJ, RAB11FIP2, RABGGTB, RASEF, RBM6, RTRAF, SAV1, SETDB1, SH3BP4, SIPA1L2, SKA2, SLC1A1, SNX33, SPECC1L, STAC2, STAMBPL1, STIM2, SUSD5, SWAP70, SYT12, SYT17, TANC2, TDRD7, TIAM2, TMEM117, TMEM243, TPBG, UACA, USP24, WDR13, WIPF1, WRNIP1, ZFYVE21, ZNF530

Column: 41598_2017_4798_MOESM6_ESM.xls-novel_out_func_sites_table_data-Novel_putative_functional_phosphorylation_sites
Caption: Detailed list of the phospho-sites included in the heatmap is provided in Supplementary Data **S5**  Dataset 5
Genes (130): ABCB1, ACIN1, AJUBA, AKAP12, ANAPC4, APC, ARHGEF12, ASPM, ATF1, AURKB, BCAR1, BCAS4, BICC1, BICD2, BPTF, BRCA1, C1QBP, C5orf22, CAMK2D, CARD10, CDC25B, CDC42, CDC42BPA, CDCA2, CDCA3, CDT1, CENPC, CENPF, CEP164, CEP250, CEP350, CREBBP, CTTNBP2NL, CUL4A, CUX1, DAB1, DCAF11, DCLRE1C, DPYSL2, DST, DVL1, DVL2, EEF2K, ELK3, ERC1, FLNA, FLNB, FRS2, GLI2, GOPC, GRAMD1A, GTF2I, HCN2, HDLBP, HIRIP3, HNRNPK, HTT, ITGA7, ITPR3, ITSN1, KIF2C, KIF3B, L1CAM, LIMCH1, LTBP3, MAP1B, MAP2, MKI67, MPRIP, MRE11, MSH3, MYBL1, MYO10, NAV3, NCOA3, NCOR2, NFAT5, NIBAN2, NRF1, NUMA1, NUSAP1, PARD3, PDX1, PITPNM1, PKN2, PKNOX1, PLEKHA1, PPIG, PRKAR1A, PRKDC, PRRC2B, PSMD1, PTK2, PTPN12, PTPN13, PTPRJ, RAB13, RAD51AP1, RANGAP1, RNF31, ROCK1, SHC1, SIRT7, SMARCAL1, SNX1, SORBS2, SOS1, SPAG5, SPTBN1, STIM2, SUCLG1, SUMO1, TAB2, TBC1D4, TCF20, TCF3, TJP2, TLE1, TOPORS, TP53BP1, TP73, TPM2, TREX1, TSC1, USP22, VTI1A, XIAP, YAP1, ZFYVE16, ZFYVE21
